Paper: PMC4457140
Gene lists read by software from the paper's tables and supplementary files (Rummagene). Names were converted to human gene symbols, whatever the organism studied; row order is not kept.

Column: fimmu-06-00165.pdf-2-ACSL4
Genes (47): FCGR1A, FCRL5, DUOX2, PCSK1, IVD, PHLDA1, LOXL2, CXCL3, MMP1, APCDD1, CH25H, NEBL, C4BPA, KDELR3, NID1, CCL2, CXCL9, CFB, CFI, PCDH7, NTN3, NOS2, DUOXA2, ADGRE2, COL6A3, COL4A1, CLDN1, CDH11, CCN1, CXCL5, MMP10, CXCL6, CXCL1, ADM, DERL3, MMP3, CXCL11, CYP27B1, LCN2, MS4A2, COL1A2, HSD11B1, ALDH1A2, LPL, CHI3L1, CXCL2, FN1

Column: fimmu-06-00165.pdf-3-PSAT1
Genes (12): TMEM158, TMEM45A, SOCS3, SGMS1, SPINK4, S100A8, SEC24D, SLC6A14, SOD2, TFPI2, TYRP1, TIMP1

Column: fimmu-06-00165.pdf-5-ABCB1
Genes (15): SLC23A3, SLC17A4, ABCG2, MEP1B, CDHR1, PRAP1, APOBEC3B, PHLPP2, SGK2, PLA2G12B, WSCD1, SLC3A1, SLC16A9, AQP8, KRT12

Column: Data_Sheet1.PDF-0-Unnamed_1
Caption: Click here for additional data file
Genes (18): ADM, CXCL10, CXCL3, APCDD1, CDH11, CXCL5, CH25H, ANKRD22, ALDH1A2, CXCL1, CLDN1, CXCL9, CCL2, CHI3L1, CXCL2, CXCL11, ACSL4, CXCL6

Column: Data_Sheet1.PDF-1-COL1A2
Caption: Click here for additional data file
Genes (21): ADGRE2, DUOX2, FCGR3B, FN1, COL4A1, GBP1, DERL3, DUOXA2, C4BPA, CFB, CFI, CYP27B1, CCN1, FAM20B, FCRL5, GPX8, FKBP11, ELL2, HSPA13, FCGR1A, COL6A3

Column: Data_Sheet1.PDF-3-IGL
Caption: Click here for additional data file
Genes (20): KDELR3, IGL, PHLDA1, PCSK1, NEBL, NTN3, MMP10, IVD, LPL, PSAT1, CXCL8, MMP1, IGFBP5, LCN2, MS4A2, MMP3, NOS2, NID1, LOXL2, IL1B

Column: Data_Sheet1.PDF-4-Unnamed_0
Caption: Click here for additional data file
Genes (18): TFPI2, SLC6A14, SPINK4, TMEM45A, VCAN, SCD, TIMP1, SOCS3, REG4, S100A8, PTGS2, SEC24D, VNN1, SGMS1, TYRP1, PCDH7, TMEM158, SOD2

Column: Data_Sheet1.PDF-5-Unnamed_1
Caption: Click here for additional data file
Genes (12): ANK3, PHLPP2, AQP8, ABCC3, PLA2G12B, ABCB1, ADIRF, MEP1B, HSD17B2, ABCG2, KRT12, APOBEC3B

Column: Data_Sheet1.PDF-6-PRAP1
Caption: Click here for additional data file
Genes (9): SLC17A4, SLC3A1, CDHR1, SLC16A1, SLC16A9, SGK2, SLC23A3, WSCD1, SLC20A1

Column: Data_Sheet1.PDF-7-Gene_ID
Caption: Click here for additional data file
Genes (20): ADAMTS5, ACSL4, ADAM12, ADAM9, PFKFB3, ADAM19, APCDD1, AKAP12, AGPAT4, ADAMTS9, AP1S3, ADCYAP1, OAS2, PALM2AKAP2, ANP32E, ABHD2, NT5DC2, ACP5, ACP3, ACVR1

Column: Data_Sheet1.PDF-8-ASAM
Caption: Click here for additional data file
Genes (25): AHNAK2, ANTXR1, ALDH1A2, ANXA5, ANO6, AGR2, ANLN, ANXA3, ARFGAP3, ANGPTL2, ARMCX2, AOX1, ANGPT2, AQP3, TMEM237, ARL4C, AQP9, ADM, ASPHD2, ANXA1, AREG, ASAP1, ASPH, APOL1, AGT

Column: Data_Sheet1.PDF-9-AGA
Caption: Click here for additional data file
Genes (26): ABCC4, BMP6, ATAD2, ASPN, CHST2, BNC2, BHLHE22, BACE2, CHST11, ATP8B2, CHST12, CDH3, BAG2, CDH13, BCL2A1, BGN, CALCRL, BUB1, CALD1, CDH11, B9D1, ATXN1, CALU, BLVRA, ABCG5, ATP2C1

Column: Data_Sheet1.PDF-10-Unnamed_0
Caption: Click here for additional data file
Genes (20): CD80, CTSE, CD1B, CTSC, CBR3, ADA2, CTSK, CARD16, CARD6, CD86, CPXM1, CD300A, CD44, CD274, CASP1, CD1E, CD79A, CPA3, CD38, CAV2

Column: Data_Sheet1.PDF-11--
Caption: Click here for additional data file
Genes (21): CXCL1, CCL3, CEP55, CCR6, CCL2, CENPQ, CENPA, CDC6, CADM1, CCR5, CCL4, CXCL3, CHAC2, CCPG1, CCL18, CCR1, CXCL2, CCL11, CCR10, CEP170, CXCL11

Column: Data_Sheet1.PDF-12-Unnamed_0
Caption: Click here for additional data file
Genes (26): CHRDL2, PARPBP, CEP128, CXCL6, LAMP5, ERLEC1, ACKR3, MEDAG, C16orf54, CLCN4, RHNO1, CXCL5, TMEM263, CETP, CXCL9, CLIC4, RGCC, CHEK1, CXCR6, CHSY1, CHI3L1, THEMIS2, CHRNA5, MCEMP1, CH25H, CKLF

Column: Data_Sheet1.PDF-13-Unnamed_0
Caption: Click here for additional data file
Genes (27): COL5A1, COL6A2, F2RL2, CTHRC1, MIS18A, COL1A1, CEP19, CLDN1, CMTM2, CFL2, AOPEP, CCDC69, TCIM, CCDC3, COL4A2, F2R, COL1A2, CGAS, F3, COL14A1, CENPW, FAM241A, COL4A1, C4orf46, CLDN2, COL5A2, COL6A3

Column: Data_Sheet1.PDF-14-COL15A1
Caption: Click here for additional data file
Genes (20): C2, CLEC5A, CSF2RB, C1R, CLEC2B, CSRP2, CCN2, CELF2, CFI, CSTA, CCNA2, C4BPA, CDKN3, CLEC4A, CST7, CLEC7A, CR1L, COL18A1, CFB, CCNB1

Column: Data_Sheet1.PDF-15-CRISPLD_2
Caption: Click here for additional data file
Genes (28): DNAJC12, DKK3, DPYSL3, DNAJC10, DSEL, CRTAM, CYP1B1, DERL3, CPEB4, DDHD1, DOCK4, DCN, CCN1, DPYD, DPY19L1, DAPP1, DSE, DLGAP5, CDA, DRAM1, CYP39A1, CYP27B1, DBN1, DCLK1, DEGS1, GSDME, CYP4X1, CYSLTR1

Column: Data_Sheet1.PDF-16-DUOX2
Caption: Click here for additional data file
Genes (31): EIF1AX, E2F7, ADGRL4, ENTPD1, DUSP14, EIF5A2, EMP3, ELL2, EGR3, EML1, DTNB, DUOXA2, EOMES, ELOVL5, EGR2, DUSP4, ADGRE2, EFEMP1, EDNRB, EIF5A, EGFL6, ERCC6L, EVI2B, EAF2, EPHA3, ERO1B, EDNRA, EPHA2, ERO1A, ECT2, ELK3

Column: Data_Sheet1.PDF-17-Unnamed_0
Caption: Click here for additional data file
Genes (23): EXOC5, FADS1, FAM171B, C2CD4A, FCGR2A, FBXO6, FCGR2C, HYCC1, FCGR3B, STRIP2, FCGR1A, FAM162B, FBXO16, TENT5C, TAFA1, FCRL5, FAM20B, CALHM6, FERMT2, FBN1, EVA1A, CYRIA, SKA2

Column: Data_Sheet1.PDF-18-FGG
Caption: Click here for additional data file
Genes (32): FGF7, FLRT2, ADGRF1, GPR19, FLI1, FGF2, FKBP11, GPR183, FPR2, ADGRG7, FNDC1, FOXF1, FJX1, FGFBP1, FILIP1L, FCN1, FKBP7, FN1, GPR180, FAP, FPR3, FMO3, FBLN1, FUT8, FZD2, FFAR2, GPR137B, FPR1, FSTL1, FIBIN, FNDC3B, FOXQ1

Column: Data_Sheet1.PDF-19--
Caption: Click here for additional data file
Genes (23): GREM1, GPR84, GPR85, GAL, GTF2A1L, GPC6, FGR, GRHL1, GZMA, GJA1, GJC1, QPCT, GJA5, GPX7, G0S2, GABRP, GLDC, GZMB, GLT8D2, GAS1, GPR65, GEM, GOLT1B

Column: Data_Sheet1.PDF-20-GNA14
Caption: Click here for additional data file
Genes (19): HELLS, HDGFL3, GBP1, HSD17B6, HOPX, HBA1, HAVCR2, GBP5, HSD11B1, HGD, GUCY1B1, GUCY1A1, HSPA13, GNA15, HTRA1, HBD, HAS2, GNB4, GBP4

Column: Data_Sheet1.PDF-24-IDO1
Caption: Click here for additional data file
Genes (32): INHBA, IFI30, IGFBP5, IL1B, IL24, IL2RA, IFIT3, IFNAR2, IRS1, IGF2BP3, IL17A, IL33R, INSIG1, IRAK3, IL1A, BPNT2, ITGA4, IRAK2, IL13RA2, ICOS, IL33, IRF4, ITGA2, IL6, IGFBP7, IL21R, ICAM1, IL11, CXCR2, IL10RA, IL26, INSC

Column: Data_Sheet1.PDF-25--
Caption: Click here for additional data file
Genes (31): JAK2, LAYN, KMO, LATS2, KDELR3, KIF14, LAMC2, ADGRL2, KYNU, CEMIP, LGALS1, AJUBA, LMAN1, POGLUT2, MTCL1, LILRB2, LTBP2, KRT6B, ADGRL3, KLHL5, KRT7, JPH1, JCAD, KIF18A, IVD, ANOS1, LRRC8C, LEPR, LAMC1, KLK10, LARP6

Column: Data_Sheet1.PDF-26-LAIR2
Caption: Click here for additional data file
Genes (23): LOXL2, LOXL1, MAD2L1, LMCD1, LAG3, LYPD6B, MR1, LCP2, LPGAT1, LHFPL6, LYPD1, LIPG, LRP8, HLA-DRA, LPCAT1, LPL, LIMS1, LY96, LSM5, LCN2, LAX1, LUM, LOX

Column: Data_Sheet1.PDF-27-MANEA
Caption: Click here for additional data file
Genes (21): MME, MMP3, MMP9, MS4A2, MICA, MMP2, MMP1, MAP9, MEOX1, MITF, MTHFD2, MCAM, MMP7, MXRA5, MSRB3, MMP10, MDM2, MMP19, MFAP5, MMP12, MGP

Column: Data_Sheet1.PDF-28-Unnamed_0
Caption: Click here for additional data file
Genes (26): NMU, NEXN, NID2, NQO2, NID1, NKG7, MDFIC, NEBL, MMRN1, MNDA, NNMT, SLC9B2, MYH10, NEK2, MAP3K8, NTN3, NRCAM, NCF2, NRG1, MORC4, NEGR1, NOX4, NPTX2, MYOF, MCM10, MCFD2

Column: Data_Sheet1.PDF-29-Unnamed_0
Caption: Click here for additional data file
Genes (29): PDLIM4, NR2F1, OLFM1, NUCB2, PIGF, PARVB, PDZK1IP1, NOD2, ORAI2, PXDN, CDK14, PRDX4, PBK, PRRX1, PITPNC1, PAMR1, PI15, NAP1L5, OSBPL8, OLFML3, NOS2, OLFML2B, PHF19, PMAIP1, NFKBIZ, NAP1L3, OSMR, NR4A2, PPIL1

Column: Data_Sheet1.PDF-30-PDE10A
Caption: Click here for additional data file
Genes (24): POU2AF1, PRPS1, PLAU, PLA1A, PGM3, PDE4B, PF4, PHLDB2, PKHD1L1, PLS3, PSPH, KCNJ8, PLN, KCTD14, KCNN3, KCNJ15, KCNE3, PIM2, PHLDA1, PLEK, PLCL1, PSAT1, PLXNC1, PLAUR

Column: Data_Sheet1.PDF-31-PRDM1
Caption: Click here for additional data file
Genes (19): PRR16, PROK2, PTGS2, PCSK9, PPBP, PCDH18, PAPPA, PTPRG, PRKD1, CAVIN3, PSMB9, PTPN13, PRKAR2B, PNOC, PROCR, PCSK1, PCOLCE, HACD4, PDP1

Column: Data_Sheet1.PDF-32-PCDH7
Caption: Click here for additional data file
Genes (26): RGS2, RHOQ, RGS4, RERG, RAB34, PYHIN1, PHTF1, RGS5, REG1A, RAB8B, QKI, RAB23, REG1B, RECQL, RFC3, RAB38, REG4, RAB31, RAB39B, RGS18, PDK1, REG3A, RAMP3, RHOJ, RAB33A, PPOX

Column: Data_Sheet1.PDF-33-Unnamed_0
Caption: Click here for additional data file
Genes (26): S100A9, RND1, S100A8, S100A11, RUNX2, S100P, RAI2, RPAP3, RBMS1, RBPMS, SLFN12, SLFN11, RSPO3, SAMSN1, RDH11, RPS6KA2, RTN1, S100A12, SALL1, S100A2, RB1, RPL5, RBP4, ARHGEF3, RNF183, ROBO1

Column: Data_Sheet1.PDF-34-SEC11C
Caption: Click here for additional data file
Genes (22): SELENOM, SAA2, SEMG1, SH2D1A, SEC61A1, SEC24D, SRGN, SELL, SGIP1, SAA4, SPINK4, SERPINI1, SLPI, STYX, SFRP2, SEC14L1, SEL1L, SHCBP1, SPP1, SCG5, SEC24A, SELP

Column: Data_Sheet1.PDF-35-SDR16C5
Caption: Click here for additional data file
Genes (18): SSR1, SLAMF8, SLAMF1, SPCS3, SLC24A3, SAP30, SDK1, SLC16A14, SGTB, SSR4, SGO2, SLC1A4, SLC16A4, SLC2A14, SLC18A2, SRPRB, SLC2A3, SRP72

Column: Data_Sheet1.PDF-36-SLC39A6
Caption: Click here for additional data file
Genes (24): SQLE, SACS, SLCO1B3, SGMS2, SMOC2, ST8SIA1, SLC6A6, ST8SIA4, SPART, ST3GAL1, SORD, SLC7A11, SNX10, SPRED1, SPON2, SPC25, SPAG4, SNX18, SLC8A1, SLC4A5, SLC6A20, SLC6A14, SLC7A5, SGMS1

Column: Data_Sheet1.PDF-37-Unnamed_0
Caption: Click here for additional data file
Genes (32): TXNDC5, SNCAIP, TC2N, SDF2L1, SDC2, TNC, SYT11, SULF1, STC1, SOCS3, SRPX2, SUCNR1, SMARCA1, TRIP13, TBXAS1, STX11, MAP3K20, SCD5, STS, SOCS1, SCD, THBD, TPK1, SRD5A3, TMSB15A, THEMIS, THBS2, TTC9, TXNDC15, SOD2, THY1, TSPAN2

Column: Data_Sheet1.PDF-38-TIPIN
Caption: Click here for additional data file
Genes (12): TLR2, TOX2, TLR1, TLR8, TFPI2, TIMP3, TNIP3, TIFA, TIMP1, TCN1, TICAM2, TFPI

Column: Data_Sheet1.PDF-39--
Caption: Click here for additional data file
Genes (8): TGFBI, TRERF1, TFEC, TCEAL7, TAGLN, TCF4, TGFB2, TFAP2C

Column: Data_Sheet1.PDF-40--
Caption: Click here for additional data file
Genes (26): TMEM165, TUBB6, TRIM7, TWSG1, TFF2, TMEM92, TMEM158, TNFAIP6, TTK, TMEM45A, TMEM163, TRIM29, TUSC3, TPSAB1, TDO2, TNFAIP8, TWIST1, TRIB2, TYRP1, TNFSF11, TMTC1, TPRG1, TMEM64, WARS1, TREM1, NDC1

Column: Data_Sheet1.PDF-41-TPST2
Caption: Click here for additional data file
Genes (23): KIT, VMO1, VNN2, GALNT2, GALNT5, WNT4, UHRF1, WNT5A, WNT2B, UBASH3B, WIPF1, VGLL3, VSNL1, VCAN, UBD, UBE2L6, VSIG1, VWF, VAMP4, LYN, UBE2D1, VEGFC, UBLCP1

Column: Data_Sheet1.PDF-42-Unnamed_0
Caption: Click here for additional data file
Genes (10): ZNF521, ZEB2, ZC3H12A, ZBED2, ZEB1, ZG16B, XBP1, YIPF5, ZFPM2, CCN4

Column: Data_Sheet1.PDF-44-AMACR
Caption: Click here for additional data file
Genes (16): AGBL2, ANK3, ANO9, ABCC6, ATP5F1C, ABCG2, ASPA, ABCB1, AQP8, ATP8A1, AMT, ABCC3, AMY1A, ATP10B, A1CF, AIFM3

Column: Data_Sheet1.PDF-45-Unnamed_0
Caption: Click here for additional data file
Genes (15): CD177, CA1, CPT1B, CDC14A, CBR4, CAPN3, CPM, CES3, CA4, CHP2, CAPN13, BEST2, CES2, BEST4, CA12

Column: Data_Sheet1.PDF-55-Unnamed_0
Caption: Click here for additional data file
Genes (18): CYP4F2, DSC2, DQX1, DHRS11, CKB, DEFB1, CDKN2B, CYP2B6, CDK3, CNTN3, DAPK2, CYP4F12, DEPDC7, DDX17, CYP2C9, CYP3A5, CSAD, DPP10

Column: Data_Sheet1.PDF-56-DLG1
Caption: Click here for additional data file
Genes (18): ECHDC2, EXPH5, NXPE4, EFNB2, FARP1, EPHX2, FRMD1, DNAH1, EZR, EHF, ETFDH, RMDN2, EXOC3, EDN1, EWSR1, ENTPD5, EDN3, FCGRT

Column: Data_Sheet1.PDF-57-Unnamed_0
Caption: Click here for additional data file
Genes (14): FGFR3, FMO5, FRYL, FGFR2, GUCA2B, FGF9, GNA11, HDHD3, GCNT2, FBLIM1, GUCA1B, GLS, FOXA1, FXYD3

Column: Data_Sheet1.PDF-61-KANK4
Caption: Click here for additional data file
Genes (15): KLF5, MAGI1, LRRFIP1, MMP28, MST1, ME3, LETM1, LPP, LDHD, MAMDC4, MGAT4B, LAMA1, LRRN2, LMO7, LRRFIP2

Column: Data_Sheet1.PDF-62-Unnamed_0
Caption: Click here for additional data file
Genes (14): MAOA, MAST2, MT1G, MAP3K13, MAST4, MT1M, TMT1B, MT1F, MGST1, MOCS1, MEP1B, MGLL, MS4A12, MTUS1

Column: Data_Sheet1.PDF-63--
Caption: Click here for additional data file
Genes (15): MYO1A, NAPEPLD, MYH14, MBNL1, NDRG2, MECOM, MYO1D, MYO15B, CDHR5, MUC20, MYL5, MCOLN2, MTMR11, MYOT, NAAA

Column: Data_Sheet1.PDF-64-Unnamed_0
Caption: Click here for additional data file
Genes (17): NEDD4L, NBPF1, NEURL1B, NBPF10, NRXN1, NIPBL, OSBPL1A, NBR1, PPID, NR1I2, OTUD7B, OR2H1, NSUN4, NHERF4, NPIPB3, NBEAL1, PILRB

Column: Data_Sheet1.PDF-65-PERLD1
Caption: Click here for additional data file
Genes (14): PHLPP2, PLEKHG6, PCK1, PLD1, PLCE1, PIGZ, PDE8A, PXMP2, PMM1, PCBP2, PLXNA2, TINCR, PLEKHH1, PDE6A

Column: Data_Sheet1.PDF-66-Unnamed_0
Caption: Click here for additional data file
Genes (14): CDHR1, RAB2A, PRAP1, PDCD4, PRR15, PPFIBP1, PTPRF, PCSK7, PTGDR, PRKG2, PLP1, PDK4, PAQR5, PCSK6

Column: Data_Sheet1.PDF-67-Unnamed_0
Caption: Click here for additional data file
Genes (13): RDH5, RAB40B, RETSAT, RAB6A, RASEF, AHCYL2, RHOU, SCIN, RNF207, RBM39, RAVER2, RALGPS1, RBM25

Column: Data_Sheet1.PDF-69-Unnamed_0
Caption: Click here for additional data file
Genes (14): SLC20A1, SLC25A2, SLC22A5, SLC19A3, SLC16A9, SLC23A3, SLC23A1, SCNN1B, SLC16A1, SLC13A2, SLC17A4, SLC22A3, SLC1A7, SLC22A2

Column: Data_Sheet1.PDF-71-Unnamed_0
Caption: Click here for additional data file
Genes (12): SULT1A1, TBC1D3F, STBD1, SULT1A3, NME9, SYTL2, THRB, TSPAN7, TEX11, SULT1A2, SMCHD1, TRHDE

Column: Data_Sheet1.PDF-75-Unnamed_0
Caption: Click here for additional data file
Genes (16): TRIO, TMEM37, TUBAL3, VIL1, SLC35G1, UGT1A1, VIPR1, VDR, UQCRC2, TMEM72, ERBB3, UGP2, TINAG, VPS13B, TTLL6, VSIG2

Column: Data_Sheet1.PDF-76-Unnamed_0
Caption: Click here for additional data file
Genes (12): ZBTB7C, ZDHHC11, ZDHHC23, ZFAND6, DNAI4, ZDHHC21, ZFP91, ZNF575, WASL, WSCD1, ZNF91, ZNF789
